Gene lists read by software from the paper's tables and supplementary files (Rummagene). Names were converted to human gene symbols, whatever the organism studied; row order is not kept.

Genes (5): C6, C2, C3, C4A, C5
Column: molecules-29-04849.nxml-Table_2-Atom_1

Paper: PMC11510219
